Gene lists read by software from the paper's tables and supplementary files (Rummagene). Names were converted to human gene symbols, whatever the organism studied; row order is not kept.

Genes (201): AARS1, ACE, ACP1, ACP2, ACTB, AIFM1, ALS2, ARF1, ARF3, ARF5, ARF6, ARMC5, ARNT, ARNT2, ATP5F1A, BMAL1, BRAF, BUB3, CACYBP, CALCA, CALCB, CBS, CCNE1, CFL1, CHIA, CKB, COQ6, CTSH, CYCS, DDB1, DDX39B, DNAH11, DNAH7, DSP, EARS2, EGLN1, EGLN3, EIF3B, EIF3I, EIF4B, EIF4E, EIF4E2, EIF5, EMD, EPRS1, FARSA, FARSB, FMR1, FREM1, FUS, FXR2, GALK1, GBA2, GMDS, GPX4, GRID2, GRIK1, GSTO1, GYS2, H2BW2, HADHB, HAO1, HAO2, HDDC3, HS3ST2, HSPA1A, HSPB1, IARS1, IDH2, IDH3A, IMPDH2, INPP1, INSR, KPNB1, LAMA4, LAMB1, LDHB, LPCAT1, MAGED1, MCCC1, MCM2, MCM3, MCM4, MCM6, MCM7, MIF, MTHFD1, MTHFD1L, MYH14, NEFM, NF1, NLRC4, NME1, NOD1, NPR2, NTPCR, NUP98, OR10P1, OR2J1, PABPC1, PAICS, PC, PCBP1, PCBP2, PDHB, PGP, PHGDH, PI4KB, PKM, PPIA, PPP2CA, PPP2CB, PPP2R1A, PPP4C, PRPF3, PSMA1, PSMA4, PSTPIP1, RAB5C, RACK1, RAN, RFC5, RFNG, ROCK2, RPL10, RPL10A, RPL10L, RPL11, RPL12, RPL21, RPL22, RPL23, RPL28, RPL31, RPL32, RPL35A, RPL38, RPL7, RPLP1, RPS10, RPS11, RPS12, RPS13, RPS14, RPS16, RPS17, RPS18, RPS19, RPS20, RPS23, RPS27A, RPS5, RUVBL1, RXFP1, SCO2, SEMA3F, SF3A1, SF3A3, SF3B2, SLIT3, SMG6, SNRPB, SNRPD2, SNRPD3, SORBS1, SPART, SPDYE1, SPDYE2, SPDYE2B, SPDYE5, SPDYE6, SRP54, SRP72, SRPRB, SSB, SSR3, SUCLA2, SUCLG1, SUMO2, SUMO3, SUMO4, TAF15, TALDO1, TBX3, THOP1, TTI1, TTR, TUBB, TUBB2A, TUBB2B, TUBB3, TUBB6, TXNRD2, UBA1, UTY, VCP, VDAC3, VPS4A, XPO1, ZNF229, ZNF568
Column: 13567_2024_1407_MOESM4_ESM.xlsx-query2map-Unnamed_2

Paper: PMC11559047
